Paper: PMC10173583
Source: Rummagene, which extracts columns of genes from supplementary tables. Genes are given as human symbols even where the study used another organism, and not in the table's order.

Column: 40104_2023_876_MOESM27_ESM.xlsx-Agronomic_trait_colocalization-Gene_name
Caption: We used the GWAS summary statistics for our 21 traits and 3**7**  Additional file 27: Table S7. The results of GWAS-eQTL colocalization by Coloc or SMR in three tissues
Genes (146): PAK1, SCFD2, RRAGA, CEACAM1, FAM204A, NADSYN1, FTH1, SUMO2, DUSP12, FOLR3, EFR3B, DMC1, CCSER1, SFXN4, PRDX3, TUBGCP4, SHE, GCLM, MROH2B, TMTC2, CFLAR, TRIM38, TMEM106C, SORD, FLT3LG, CFAP36, PSMG4, S100A2, SCRN3, PEX2, DCUN1D2, MTG2, DNAAF11, GRAMD1C, SMPDL3B, FAM163B, TMEM86B, MMP11, GGT1, DPY19L3, DYNC2I1, PHYHIPL, PPM1K, PLEC, ELAPOR1, SHD, FOLR1, MRPS35, ABCA5, GUSB, TICAM1, DENND10, PPID, L3HYPDH, AOX1, TSNARE1, SLC9A2, MED25, SPX, CAMSAP3, LTF, DERL3, EBPL, ZNF613, HMGA1, ATP10D, CELSR2, ATP6V1G2, PEPD, SLC29A2, NIPAL2, OSCP1, KLC2, TMEM150B, NFU1, APBB1, ZNF175, RAB11FIP2, EPS8L2, ISOC2, NAPRT, GARIN5A, LDHB, TYRP1, SH3BP5, SNX24, TOLLIP, OPTC, SLC37A1, P2RY2, LRP3, RPP25L, PLPP2, ZSWIM7, CNP, PLEKHM2, PPFIA2, MRPL19, ADSL, TIGAR, DUS1L, GPAA1, PLAAT3, DEPTOR, BSCL2, SGO2, LYNX1, PCTP, HSCB, CLHC1, DRC11L, SYT5, MBOAT7, TACC1, HAUS6, IQANK1, ZNF484, PKLR, KIFC2, UROS, PTGR1, STK11, USP22, ODAD2, PITRM1, PTDSS2, LEAP2, PTPRH, DSC1, MRPL48, RNF157, GHDC, WDR76, TBC1D22B, WIPI2, ANKRD46, KCNK12, NDUFB4, RELT, CREB3L3, CIAO3, YTHDF1, MPDU1, NUPR2, CHRNE, TMC4

Column: 40104_2023_876_MOESM27_ESM.xlsx-SMR_results-Name
Caption: We used the GWAS summary statistics for our 21 traits and 3**7**  Additional file 27: Table S7. The results of GWAS-eQTL colocalization by Coloc or SMR in three tissues
Genes (15): TMC4, IQANK1, ISOC2, KIFC2, TMTC2, LTF, GPAA1, LYNX1, PPM1K, HSCB, ZNF784, ZNF613, P2RY2, TIGAR, POLR2K

Column: 40104_2023_876_MOESM21_ESM.xlsx-The_significant_loci_regions-The_closest_genes_of_sentinel_SNPs
Caption: The phenotype and genotype data of 2**1**  Additional file 21: Table S1. The information of GWAS results for 21 agronomic traits
Genes (121): HNF4A, FKBP3, CPPED1, MYB, OR5D18, CYFIP2, CLN8, KCTD16, MMADHC, GATA3, SIDT1, NFKBIA, CNN1, CORIN, THEMIS, TMEM74, APP, SYT4, OR5M9, RAB37, ANKRD16, LPP, KHDRBS2, PTPRZ1, GSE1, SH3GL3, ST8SIA3, ASCC3, DNPH1, TNS1, CCDC85A, CARD11, MAP3K9, DESI1, VLDLR, SH2D3A, THSD7A, UBE2O, LAP3, SH3BGRL2, RIMS2, LMOD3, DNAJC6, YES1, NAA25, PAFAH1B1, SLIT2, ZBTB7A, HTR3B, LIN9, CLCN3, VRK2, CEP152, NOTCH1, CTDP1, ITPKB, AGO3, FFAR3, HAO1, CXCL3, KIT, SUDS3, MC2R, ENO1, NEBL, PHTF1, MYH10, ADAMTS6, NEGR1, PRKD1, ME1, VPS13B, SENP1, PLA2G4A, ECSIT, ATP10A, SMURF2, DOCK5, SPOCK1, ONECUT3, RB1CC1, RORB, ATE1, FER, CDH18, POU6F2, TRIM44, INHBA, SNAP91, TOB2, RPRM, OTOGL, GPATCH2L, COL27A1, CACNB4, SCARA5, GXYLT1, EDNRA, SAMD11, STK24, ANPEP, FAM184B, UBE2G2, ADCYAP1R1, MICAL3, BMP2, HNRNPU, GRK2, SAMD12, NARF, CALCB, CSGALNACT1, ARHGAP24, CCDC39, DHRS7, SCD5, ZMYND11, CYRIA, SPRED2, SUCNR1, SCN8A

Column: 40104_2023_876_MOESM21_ESM.xlsx-Sentinel_SNPs_with_2_traits-Annotated_gene
Caption: The phenotype and genotype data of 2**1**  Additional file 21: Table S1. The information of GWAS results for 21 agronomic traits
Genes (38): TNS1, FER, DNPH1, RAB37, GSE1, RIMS2, ADAMTS6, ECSIT, ME1, EDNRA, SUDS3, MC2R, SNAP91, ONECUT3, KHDRBS2, STK24, PAFAH1B1, LIN9, CALCB, PHTF1, KIT, THSD7A, OR5D18, SPRED2, SCN8A, ANPEP, CORIN, LPP, RB1CC1, PRKD1, SCARA5, MMADHC, BMP2, CLN8, CARD11, DNAJC6, CDH18, CNN1

Column: 40104_2023_876_MOESM26_ESM.xlsx-Adipose_TWAS-Gene_name
Caption: in liver, and 194 eQTLs in muscle with a posterior probability > 0.8 (Fig. S1**6**)  Additional file 26: Table S6. TWAS results for 11 agronomic traits in three tissues
Genes (154): FETUB, NT5DC3, ATP6V1E2, SLC26A2, SYT11, TMEM259, AKR1A1, MCOLN1, SLC22A4, GPCPD1, NUDT16, MST1, RDH14, EFHC1, SCRN3, AOX1, ARFGEF2, NEK11, PIGL, ABCD4, RRAGA, FAM185A, CD79B, TXNDC15, MRM2, CAMSAP2, FKRP, DZIP1L, KDSR, PLIN3, DDX19B, GLIS1, FARP2, GSTA2, MIEF2, ADGRG6, POLE3, LYST, SRPRB, KLHL5, CDCA7L, MON2, RAD21L1, ARHGAP44, CAPNS1, PPP1CB, TM6SF1, BBLN, ITFG1, CPA6, PPP2R5A, OTOA, KLHDC7A, LHFPL5, VSIG2, RCAN1, GZMB, GSTM3, CLIP4, OLA1, BPNT1, EML6, TADA2B, ADRA2C, CTSC, LPAR5, PNPLA2, EPM2A, DCXR, ABTB1, PLEKHG6, GSTO1, PPFIA4, FABP9, POLR3A, NFE2L3, KRT72, ABCA1, RPA3, CA5A, PSEN2, UBAP1L, ACSM2B, LYRM2, DNAAF1, TYRP1, SLC38A2, SCN4B, MRRF, SORCS2, CHAD, ZBTB32, ADAMTS10, HDC, KCTD10, OCIAD2, FUOM, DRD2, TTC9C, EFNA5, UBE2O, PLTP, CRCP, PI3, SCUBE2, PAAF1, SNPH, ACOX3, SIRAL1, HEPHL1, PHF20L1, CNGA3, SMTN, TNIK, UBA5, CHRNA6, CACNB3, FBXO24, STMN2, CASP9, GRAMD1B, ZNF277, HSDL1, HOGA1, PFKFB2, FAM217A, MPND, BGLAP, MRPS18C, MMP25, UNC45B, FERMT1, ISYNA1, SRRM5, GSTA3, SHISA3, NGEF, LGR6, TEX9, ABHD11, AKR1E2, FAM174B, GIPC2, ANKRD31, DBNDD1, ZNF786, HOXC8, RNF43, LANCL1, RETREG1, L3HYPDH, OCEL1, P2RY6, ANXA4

Column: 40104_2023_876_MOESM26_ESM.xlsx-Liver_TWAS-Gene_name
Caption: in liver, and 194 eQTLs in muscle with a posterior probability > 0.8 (Fig. S1**6**)  Additional file 26: Table S6. TWAS results for 11 agronomic traits in three tissues
Genes (224): MSH5, ELP3, ETV6, OSBPL3, STRBP, NIPAL2, CIDEC, COL28A1, TOMT, HARS2, MX1, SYNE1, BICDL2, TBC1D21, PIGO, GTF3C2, NRP1, LRP3, GRP, B9D2, TENT4A, CASP3, IFT56, FTO, RPS19BP1, VPS26C, PON1, GPX8, RPSA, RPL32, KREMEN1, RNF44, RRAGD, VMA22, CTSO, OTOG, SHISA2, HSPA14, POLR2K, P3H1, SHQ1, NEDD9, CHL1, COLGALT2, CIDEA, CHP2, MVB12A, SLC44A4, TMEM33, DHRS7B, SLC17A9, CRKL, RUSC2, ZNF696, EIF6, ADAM32, URB2, PLEKHB1, ASPM, PSMA4, AKR1B1, GSTA2, AK8, OTUD4, MAPK4, GAA, CARMIL1, PHYHIPL, DEF6, ZMPSTE24, CACHD1, ZDHHC14, SP5, LY86, RFX2, TXNDC12, SPON1, HPS3, GTF2I, PIK3CB, SMG8, L3HYPDH, PARVA, SEH1L, PTDSS2, SRI, ADAMTS17, CLIC1, EVC, IL1R2, NECTIN2, SLC2A9, DPY19L3, CASP9, ANO6, OSCP1, FARP2, SLC29A3, PGBD5, SIL1, TDP2, ADH1C, PPP1R1A, IAH1, GYPB, MAP4K3, KLRC2, GRAMD1C, SYNE3, SNRPF, EIF5, ADSS2, PLEKHA1, SIRAL2, HEATR5B, ATP4B, CTSC, NPM3, CERK, EIF2B3, IQCK, SCIN, GUCD1, DHX15, TGFB1, RNF141, LDAH, SLC35F6, CCDC107, NDUFS8, HABP2, UHRF1, CDO1, ALKBH4, CPQ, NOD2, IFITM3, GATD1, HGD, COQ6, CPNE2, FUBP3, PRDX6, IQANK1, CEP104, ITM2B, EFR3B, DTD1, CELSR2, LRP2, ELMO3, POLR1H, KLHL27, GPAT3, MTHFD1, CAPS, BBS7, DBI, GSTA5, ALDOA, LRRCC1, TDRD10, GET3, MRPL19, NDUFB4, ZNF169, LPIN2, NEURL2, CNP, HPS4, GABRR1, CIZ1, MOCOS, TNFRSF4, DPEP3, NBAS, INSL6, CAB39L, MARCHF8, IDO1, SNCA, LMOD2, SIRPB1, PLCL2, SORD, RAB21, ACACA, LHX6, MRPL48, P3H4, NUF2, GSR, ANAPC16, NAXD, SLC71A2, PPIE, OSBPL7, TRIM6, ACVR1, SIRT5, PRMT7, TMEM240, DEPTOR, POLDIP2, INO80, HSD11B1, TRAFD1, ATOX1, METTL18, TMEM234, SAP130, EFHC1, PDZK1IP1, IGFBP7, ERICH2, CDC45, SKIC2, CLSTN3, LEAP2, HEATR9, GOT2, BRCA1, MS4A10, CMTM6

Column: 40104_2023_876_MOESM26_ESM.xlsx-Muscle_TWAS-Gene_name
Caption: in liver, and 194 eQTLs in muscle with a posterior probability > 0.8 (Fig. S1**6**)  Additional file 26: Table S6. TWAS results for 11 agronomic traits in three tissues
Genes (238): CNOT7, ARSB, PON3, TIMM29, CEP97, SOWAHA, APBB2, PLA2G12A, KIF13A, ZFAND1, EPS15, SAPCD1, NFU1, KLRK1, SSB, ZNF277, CD300LG, MTFR1, RBCK1, TM7SF2, GRID1, TMEM130, POLR2E, CUTC, TEX30, COMMD6, ACAD8, COMMD10, SBDS, NOP16, HUS1, TRIO, CACNA2D3, GPAA1, IL18BP, METTL21A, CERT1, XPC, CSTB, ITPRIPL2, ISOC2, CCDC167, CDKN1B, TMEM94, GATD3, MDM4, SARNP, MANBA, MED21, ITGB1BP1, PTK2, MRPS7, UNC45B, ERLEC1, IQCK, MTHFSD, GET1, STN1, NTN3, ANXA7, TEN1, TRIM45, ZNF184, PTPN2, PSMG1, XRN1, DIS3L, ADHFE1, RCCD1, SDCCAG8, DHX36, GMPS, FARP1, GBA1, OSBP2, RPS6KC1, ANO10, SIRPB1, UNC93A, EPS8L2, NSRP1, ABHD16A, ARNT, METTL24, PRXL2A, HPGD, BRD7, THAP8, XRCC5, SLIT3, AKR1B1, COQ2, REPIN1, C1QC, CCL26, RETREG2, GSTT1, MAPT, SRRD, PLPP5, PPP1R14C, PPA2, FRAS1, ABHD2, PNMA1, GATD1, IRAG1, CCNI, CZIB, CCDC47, HOXA2, LRRCC1, KCNH2, PDHX, ATMIN, CDK2AP1, TTC38, ACVRL1, MFF, MRPL53, UBE2Q1, RAB28, SETD6, SYNE2, EXOC4, QDPR, COX4I1, POLR2D, CDK5RAP1, CLEC1A, SPACDR, GHITM, LMCD1, MGST2, TMEM40, ENDOV, PEF1, H2BC5, SEC31B, PIGP, CIMAP1C, NDRG4, PPIF, ACOT7, KCNJ11, RET, NDUFB8, PEX2, ZNF770, MRPS5, MRPL45, CMYA5, IGFBP5, EXOC3L4, KDM1B, NDUFS6, PIP4P2, APIP, MCC, GFM2, TMX4, GFM1, HEXA, LSM3, LNX2, TMEM17, AFF3, RGS14, REELD1, DIPK1C, ZNF74, PRR5, CDPF1, TRAF5, HSPA14, MRPS18A, SLX1A, MBOAT7, FAM32A, SGCB, RPP14, CDK8, BAIAP3, LRRC61, ANKH, RNF10, CFL2, DHX32, ANKRD39, ASCL4, WSB1, DECR2, WWP1, METTL5, PRIM2, TNFRSF1A, IDNK, LPCAT2, TELO2, UBXN8, ANK3, MEMO1, SIRPA, TSHZ2, RBM48, APOL3, CIMIP2B, TTPAL, RNF145, GATB, CACNG5, AKAP7, PDE2A, ANO8, TRAFD1, MRPL18, CCHCR1, SERHL2, ECSIT, PREX1, ANAPC16, LAMC3, CMBL, MCHR1, SEPTIN4, PPIE, BMS1, YBEY, UROS, TBC1D5, LIMCH1, SCYL1, PRKD1, SLC25A30, MRPS26, SLC6A9, ARL11, CCDC197
